Source: Rummagene, which extracts columns of genes from supplementary tables. Genes are given as human symbols even where the study used another organism, and not in the table's order.

Genes (11): ACSL4, CYBB, GLRX3, GPX4, IDH2, NOX4, PRDX3, SLC7A11, SOD2, TFRC, VDAC1
Column: Table2.docx-0-Name

Paper: PMC12146387
